Paper: PMC3225374
Gene lists read by software from the paper's tables and supplementary files (Rummagene). Names were converted to human gene symbols, whatever the organism studied; row order is not kept.

Column: pone.0027887.s002.doc-0-Gene
Caption: samples, was used as internal control [9]. The primer pair sequences for these genes (**Table S1**)  Differential expression folds of MAPK pathway genes between NESG1-overexpressed NPC 2F4 cells and NESG1-negative NPC C6 cells and their primer pair sequences. (DOC)  Click here for additional data file
Genes (10): DUSP3 NRAS GRB2 MAP3K2 ATF2 MAPKAPK2 NF1 PRKCA NTRK2 RAP1A
